Gene lists read by software from the paper's tables and supplementary files (Rummagene). Names were converted to human gene symbols, whatever the organism studied; row order is not kept.

Genes (2028): AAAS AAMP AARS1 AASS ABCB1 ABCB10 ABCB7 ABCC3 ABCC4 ABCF2 ABCF3 ABHD14B ABHD17B ABHD17C ABHD2 ABHD8 ABI1 ABI2 ACACA ACBD6 ACLY ACO1 ACOT9 ACOX3 ACSL4 ACTN4 ACTR1A ADA2 ADAM10 ADAM17 ADAMTS1 ADAR ADAT1 ADCK1 ADD1 ADD3 ADGRF3 ADGRG4 ADGRL2 ADNP ADNP2 ADSS2 AFAP1 AFF4 AFG2B AGAP3 AGL AHCTF1 AHCYL1 AHNAK AHSA1 AIFM2 AKAP11 AKAP9 AKIRIN1 AKR1A1 AKR1B1 AKT2 AKTIP ALDOA ALDOC ALG12 ALG6 ALK ALKBH6 ALPK1 ALPK2 AMOTL1 AMOTL2 AMZ2 ANAPC2 ANAPC7 ANKH ANKLE2 ANKRA2 ANKRD11 ANKRD17 ANKRD27 ANKRD52 ANKZF1 ANLN ANP32A ANPEP ANXA1 ANXA4 ANXA6 AP1B1 AP1M1 AP2B1 AP2S1 AP3B1 AP3D1 AP3M1 AP4E1 AP5Z1 API5 APOB APOL1 APOL2 APP APPL1 AR ARCN1 ARFGAP3 ARFIP2 ARHGAP1 ARHGAP10 ARHGAP17 ARHGAP24 ARHGAP29 ARHGAP32 ARHGAP45 ARHGAP5 ARHGEF10 ARHGEF17 ARHGEF18 ARHGEF2 ARID1B ARID2 ARID5B ARIH1 ARL14EP ARL2 ARL2BP ARL4A ARL4C ARMCX3 ARMCX6 ARPC3 ARRDC3 ARRDC4 ARSA ASAP1 ASAP2 ASB1 ASH2L ASPM ASPSCR1 ATAD2 ATF4 ATF6 ATF7IP ATG101 ATG2A ATG2B ATG4A ATL2 ATL3 ATM ATN1 ATP13A1 ATP1A1 ATP1B3 ATP2B1 ATP2C1 ATP6AP1 ATP6V0A1 ATP6V0D1 ATP6V1A ATP7A ATP8B1 ATPAF1 ATRIP ATXN10 ATXN2L AUP1 AURKB AXIN1 AXL AZIN1 B2M B3GALT4 B4GALT1 BABAM2 BACE1 BACE2 BAG6 BAIAP2 BASP1 BAZ1A BAZ1B BBS1 BBS2 BBS4 BCAP31 BCAR3 BCAS2 BCL6 BCORL1 BHLHE40 BHLHE41 BHMT2 BICC1 BICD2 BIRC6 BLMH BLOC1S4 BLTP1 BLTP3B BMP2K BMPR2 BMS1 BNIP3 BOD1L1 BPTF BRCA1 BRD2 BRD3 BRD7 BRF1 BRIX1 BRWD3 BSCL2 BSDC1 BTAF1 BTBD10 BTBD3 BTF3 BTRC BUB1 BUB1B BUB3 BZW1 BZW2 C17orf75 C1D C1orf94 C2CD2L C5 C6orf120 C6orf89 CA12 CAAP1 CAB39 CACYBP CAD CADPS2 CALR CAMK2N1 CAMTA1 CANX CAPN5 CAPN7 CAPRIN1 CAPRIN2 CARS1 CAT CAV1 CAV3 CAVIN1 CAVIN4 CBL CBLL1 CBS CBX4 CC2D2A CCAR1 CCAR2 CCDC127 CCDC14 CCDC50 CCDC59 CCDC93 CCNB1 CCNE1 CCNE2 CCNI CCNL2 CCS CCSER2 CCT2 CCT4 CCT5 CCT7 CD109 CD2AP CD44 CD46 CD59 CD81 CDAN1 CDC20 CDC25B CDC37 CDC42BPB CDC6 CDC7 CDC73 CDCA8 CDH2 CDK1 CDK12 CDK5RAP1 CDK5RAP2 CDKN1C CDSN CELF1 CENPE CENPF CEP20 CEP250 CEP41 CEP43 CEP57 CEP57L1 CEP76 CEP85 CEP89 CERT1 CETN3 CFAP119 CFAP97 CFL1 CFTR CHCHD6 CHD3 CHD6 CHD8 CHD9 CHEK1 CHID1 CHMP4A CHMP7 CHST14 CHTF18 CHTF8 CIB1 CIITA CIP2A CIRSR CIT CITED2 CIZ1 CLASP1 CLIC4 CLNS1A CLP1 CLPTM1 CLPTM1L CLSPN CLSTN1 CLSTN3 CLTC CLU CLUH CMIP CMTR1 CNOT1 CNOT10 CNOT11 CNOT2 CNOT4 CNOT9 CNTNAP2 COA3 COG1 COG4 COG5 COG6 COG8 COL11A1 COL12A1 COL1A1 COL1A2 COL5A2 COL6A3 COL7A1 COLGALT1 COMMD3 COMMD8 COPA COPB1 COPB2 COPE COPG1 COPS3 COPS4 COPS5 COPS7A COQ5 COX15 COX6A1 COX6B1 COX7C CPD CPE CPNE1 CPSF3 CREB3 CREBBP CRKL CRY2 CRYL1 CRYZ CS CSDE1 CSNK1A1 CSNK1D CSNK1E CSNK2A2 CSNK2B CSRP1 CSTF1 CSTF3 CTBP2 CTDP1 CTDSP1 CTDSPL2 CTNNA1 CTPS2 CTR9 CTSC CTSD CTTN CUL1 CUL2 CUL4B CUL5 CWC22 CYB5R1 CYBC1 DAGLA DAZAP1 DAZAP2 DBF4 DCAF11 DCAF13 DCAF8 DCAKD DCBLD2 DCLRE1A DCPS DCTN1 DCTN3 DCTPP1 DDB1 DDIAS DDOST DDX21 DDX24 DDX27 DDX31 DDX47 DDX50 DDX51 DDX52 DDX60 DDX60L DEGS1 DENND1B DEPDC1 DGKQ DHRS1 DHX29 DHX32 DHX33 DHX34 DHX36 DHX8 DHX9 DIAPH2 DIAPH3 DICER1 DIP2B DIS3 DKC1 DKK3 DLEC1 DLG1 DLG5 DLGAP5 DMXL1 DNAAF5 DNAJB6 DNAJC11 DNAJC7 DNASE1L1 DNM2 DNMT1 DNTTIP1 DOCK1 DOCK10 DOCK7 DONSON DOT1L DPH1 DPY19L3 DPYD DPYSL2 DSN1 DST DUSP14 DUSP5 DUSP6 DUSP7 DYNC1H1 DYNC1LI2 DYNC2H1 DYNLL1 DYNLRB1 DYRK2 DYRK3 E2F2 E2F8 EBPL ECD ECE1 ECPAS ECT2 ECT2L EDC3 EDIL3 EEA1 EEF1AKMT2 EEF1E1 EEF1G EEF2 EEIG2 EFCAB7 EFHD2 EFTUD2 EGFR EGR1 EHBP1 EHD1 EHD2 EHMT2 EID2B EIF2A EIF2AK1 EIF2AK2 EIF2B4 EIF2S1 EIF3A EIF3F EIF3H EIF3I EIF3L EIF4A1 EIF4A2 EIF4A3 EIF4EBP2 EIF4G2 EIF4G3 ELAC2 ELF2 ELF4 ELL2 ELOVL5 ELOVL6 ELP1 ELP4 EMC1 EMC8 EML4 ENAH ENC1 ENG ENO1 ENPEP ENTPD4 EP300 EP400 EPC1 EPG5 EPHX1 EPOR ERAP2 ERBB2 ERBIN ERC1 ERCC2 ERCC3 ERCC5 ERI3 ERLIN1 ERLIN2 ERP44 ESYT1 ESYT2 ETFA ETNK2 ETS1 EXOC3 EXOC3L4 EXOC4 EXOC6B EXOC7 EXOSC6 EXT2 EYA4 EZR F8A1 FADS3 FAM120B FAM120C FAM168A FAM171B FAM234B FAM50A FANCD2 FANCE FANCI FAR1 FASN FAT1 FAT4 FAU FBH1 FBL FBXL5 FBXL6 FBXO17 FBXO21 FBXO25 FBXO28 FBXO31 FBXO42 FDFT1 FEM1A FEM1B FER1L5 FHL2 FKBP10 FLII FLNA FLNB FLOT1 FLOT2 FMNL3 FN1 FN3KRP FNBP1 FNBP1L FNDC3B FOXF1 FOXG1 FOXJ3 FRG1 FRMD4A FRMD6 FRMD8 FRYL FTH1 FTL FTSJ1 FUT8 FXR1 FXYD5 FYN G0S2 G2E3 G3BP2 GABPB1 GABPB2 GABRP GAK GALK2 GALNT1 GALNT2 GALNT7 GANAB GAPDH GAR1 GAS6 GAS7 GATAD2A GBE1 GBP1 GBP2 GCC2 GCN1 GDAP2 GEMIN4 GEMIN5 GEMIN6 GLG1 GLI2 GLS GLT8D1 GM2A GMPPA GMPR2 GNA11 GNAI2 GNAI3 GNB2 GNB5 GNL2 GNL3 GNL3L GOLGA4 GOLIM4 GOLM1 GON4L GORASP1 GPATCH11 GPI GPKOW GPN1 GPR146 GPRC5A GPS1 GPS2 GPX1 GSDME GSE1 GSN GTF2B GTF2F1 GTF3C1 GTF3C2 GTF3C3 GTF3C4 GTPBP10 GTPBP4 GTPBP6 GTSE1 GUCY1A1 GUCY1B1 H1-10 H1-3 H4C1 H6PD HACE1 HAUS7 HBA1 HCFC1 HCFC1R1 HDAC1 HDAC2 HDAC8 HDHD2 HDLBP HEBP1 HECTD4 HEG1 HELLS HELZ HELZ2 HERC2 HERC3 HERC4 HERPUD1 HES7 HEXB HGS HHAT HIF1A HINT1 HIP1 HIPK2 HIRA HIVEP1 HJURP HK1 HLA-A HLA-B HLA-C HLA-DMB HLA-DPA1 HLA-DPB1 HLA-DQA1 HLA-DQB2 HLA-DRA HLA-DRB4 HLA-DRB5 HLA-E HLTF HMCES HNRNPA2B1 HNRNPH1 HNRNPK HNRNPL HNRNPM HNRNPU HPS3 HSF2 HSF4 HSP90AA1 HSP90AB1 HSP90B1 HSPA14 HSPA4 HSPA5 HSPA8 HSPBP1 HSPG2 HSPH1 HTT HUWE1 HYCC2 HYOU1 IARS2 ICE1 ID2 IDI1 IDS IFI44 IFIH1 IFIT1 IFRD1 IFT38 IGBP1 IGFALS IKBIP IKBKE IKBKG IL32 ILF2 ILK IMMT IMP3 IMPACT IMPDH2 INF2 ING4 INPP5F INPPL1 INTS11 INTS13 INTS14 INTS4 INTS9 IPMK IPO4 IPO7 IQCH IQGAP1 IQGAP3 IRAK1 IREB2 IRF2 IRF2BP1 IRF3 IRF9 ISG20 ITGA3 ITGA5 ITGAV ITGB1 ITGB4 ITM2B ITPA ITPK1 ITPR3 ITSN2 IVD IVNS1ABP IWS1 JAK1 JKAMP JMJD1C JUN JUND JUP KANK1 KANK2 KARS1 KAT7 KCNG1 KCTD20 KCTD3 KCTD4 KDELR2 KDELR3 KDM1A KDM2A KDM5A KDM5B KDM5C KHDC4 KIAA0319L KIAA0586 KIAA1210 KIAA1549 KIAA2013 KICS2 KIF13A KIF13B KIF14 KIF18A KIF1B KIF20A KIF20B KIF22 KIF23 KIF5B KIF7 KIFBP KIFC1 KIRREL1 KIZ KLF10 KLHDC2 KLHDC8B KLHL11 KLHL21 KLHL27 KLHL36 KLHL4 KMT2B KMT2C KMT2D KMT2E KNL1 KPNA1 KPNA2 KPNA4 KYAT1 KYNU L1CAM L3MBTL3 LAMA4 LAMB1 LAMB3 LAMC1 LARP4 LARP4B LARS1 LCAT LDHA LDOC1 LEPROT LGALS3 LGMN LIG1 LIG3 LIN37 LITAF LLGL1 LLGL2 LMAN1 LMF2 LMLN LMNA LMNB1 LMNB2 LNPEP LONP1 LONP2 LOXL2 LPCAT3 LPXN LRCH3 LRP1 LRRC1 LRRC42 LRRC7 LSM7 LSM8 LTN1 LTO1 LTV1 MACF1 MACROH2A1 MAD2L1 MAD2L2 MADD MAGEA1 MAGEA12 MAGEB2 MAGED2 MAGT1 MAN2B2 MANEA MAP1B MAP2K7 MAP3K14 MAP3K6 MAP4 MAP7D1 MAP7D3 MAPK1 MAPK6 MAPRE1 MARCKS MARK2 MAST2 MAT2A MATR3 MAVS MBNL1 MCAM MCC MCM3 MCM3AP MCM4 MCM6 MCM7 MCMBP MCRS1 MDC1 MDH2 MDM2 MDN1 MED1 MED12 MED14 MED15 MED16 MED20 MED23 MET METAP1 METTL14 METTL26 MFN2 MFSD8 MGAT4B MGRN1 MGST1 MIA3 MIB1 MICAL3 MICALL1 MID1IP1 MIF MIGA1 MKLN1 MLH1 MLLT10 MLXIP MMP2 MMP3 MMS19 MMS22L MOAP1 MOB1A MOB3A MOB3C MOCOS MORC4 MORF4L1 MORN1 MOV10 MPHOSPH8 MPND MPP7 MR1 MRPL15 MRPL2 MRPL34 MRPL37 MRPL43 MRPL47 MRPL48 MRPS30 MRTO4 MSH3 MSH6 MTA2 MTCH1 MTDH MTHFD2 MTIF2 MTM1 MTMR14 MTMR3 MTMR6 MTNAP1 MTR MTREX MTX1 MUL1 MYDGF MYG1 MYH15 MYH9 MYL6 MYLIP MYLK MYO10 MYO1C MYRF NAA15 NACAD NACC1 NAE1 NASP NAV2 NAXE NBAS NBEA NBEAL2 NBPF1 NCAPD2 NCAPD3 NCAPH2 NCBP1 NCBP2 NCEH1 NCK1 NCK2 NCKAP1 NCOA5 NCOR2 NDC80 NDFIP1 NDRG1 NDUFA11 NDUFA12 NDUFC2 NDUFS5 NDUFS8 NECAB3 NEDD9 NEK4 NELFA NELFE NENF NEU3 NFE2L1 NFE2L2 NFIL3 NFIX NFKB1 NFKB2 NFRKB NGLY1 NHERF1 NHSL3 NIBAN1 NIPBL NISCH NLE1 NLN NNMT NNT NOB1 NOC4L NOL3 NONO NOP16 NOP53 NOP56 NOP58 NOTCH2 NOVA1 NPC2 NPHP4 NPLOC4 NPRL2 NPRL3 NR1D2 NR2C2AP NR2F6 NRBP1 NRDC NRF1 NRG1 NSD1 NSMAF NSMCE1 NSUN3 NSUN7 NT5E NUCB1 NUCLEOLIN NUP107 NUP133 NUP155 NUP160 NUP205 NUP42 NUP85 NUP93 NUP98 OAS3 OAT OAZ1 OCLN ODC1 OGA OGFR OGT OPA1 OPHN1 OR2AG2 ORC2 OSBPL1A OSBPL2 OSBPL9 OSGIN2 OTUD7B P3H4 P4HA1 P4HB PA2G4 PABPC1 PACS1 PACS2 PAK1IP1 PALLD PAM PAPSS2 PAQR7 PAQR8 PARN PARP1 PARP14 PARP8 PASK PATJ PATL1 PATZ1 PAWR PBK PBRM1 PCBD1 PCBP2 PCBP4 PCCB PCDH15 PCDHGC5 PCID2 PCIF1 PCM1 PCMT1 PCNA PCNT PCOLCE PCYOX1L PDAP1 PDCD11 PDCD4 PDCD5 PDCD6 PDE12 PDE4B PDE5A PDGFRB PDIA3 PDIA4 PDIA6 PDK2 PDLIM7 PDRG1 PDS5B PEBP1 PELP1 PES1 PEX3 PEX5 PFAS PFKFB3 PFN1 PHACTR4 PHAX PHB1 PHF3 PHKA1 PHKB PI4KA PIAS1 PICALM PIEZO1 PIF1 PIGT PIGU PIK3C2A PIK3R4 PIP4P1 PITHD1 PIWIL4 PJA2 PKM PKMYT1 PKN1 PLAA PLCG1 PLEC PLEKHA1 PLEKHB2 PLEKHJ1 PLEKHM1 PLEKHM3 PLK2 PLK4 PLOD1 PLRG1 PLSCR3 PLXDC2 PLXNA1 PLXNB2 PLXND1 PMF1 PMPCA PNN PNPLA2 POGZ POLA1 POLA2 POLD1 POLD2 POLE POLE3 POLN POLR1B POLR1C POLR2A POLR2B POLR2C POT1 PPFIBP1 PPIH PPM1K PPP1R12C PPP1R13L PPP1R21 PPP2R1A PPP2R2A PPP2R2D PPP2R5C PPP4C PPP4R1 PPRC1 PRC1 PRDM10 PRDX1 PRDX4 PRDX6 PREX1 PRG2 PRKAA2 PRKAG1 PRKAG2 PRKCSH PRKDC PRKRA PRMT1 PRMT5 PRMT7 PROSER1 PRPF3 PRPF40A PRPF8 PRR14L PRRC2A PRRC2B PRRC2C PSD3 PSMA3 PSMA4 PSMA7 PSMB10 PSMB2 PSMB3 PSMB6 PSMC2 PSMC3 PSMC4 PSMC5 PSMD10 PSMD11 PSMD12 PSMD13 PSMD14 PSMD3 PSMD4 PSMD8 PSME1 PSME2 PSME4 PTBP1 PTBP2 PTGFRN PTGR1 PTK2 PTK7 PTOV1 PTPA PTPMT1 PTPN1 PTPN13 PTPN14 PTPN23 PTPRF PTPRG PTPRK PTPRS PTRH2 PUF60 PUM2 PUS7 PUS7L PXK PXN PYGB PYGL QKI QRICH1 QSOX1 QTRT1 R3HCC1L R3HDM1 RAB23 RAB3B RAB3GAP1 RAB5C RAB7A RABGAP1 RACGAP1 RACK1 RAD18 RAD21 RAD50 RAD52 RAD54B RADX RALGAPB RALGPS2 RALY RAN RANBP2 RANBP9 RANGAP1 RAPH1 RARS1 RASA1 RASA3 RASL11A RASSF1 RASSF8 RB1 RB1CC1 RBBP6 RBBP7 RBL1 RBL2 RBM18 RBM25 RBM27 RBM3 RBM34 RBM47 RBM5 RBPJ RCC2 RCN1 RCOR1 RDM1 RECQL RECQL5 REEP3 RELA RETREG2 RFC2 RFC3 RFC4 RGS19 RGS9 RHBDD2 RHOA RHOBTB3 RHOT2 RIC8A RICTOR RIDA RIF1 RINT1 RIOK1 RIT1 RLIM RMC1 RMDN2 RNASEH2C RNF103 RNF111 RNF114 RNF145 RNF20 RNF213 RNF216 RNF25 RNPS1 ROCK1 ROCK2 ROS1 RPA1 RPAP1 RPAP3 RPF2 RPL10A RPL13 RPL17 RPL19 RPL21 RPL22 RPL22L1 RPL23A RPL27 RPL3 RPL35 RPL9 RPLP1 RPN2 RPP30 RPS10 RPS13 RPS17 RPS29 RPS3A RPS5 RPS6KA1 RPS8 RPTOR RPUSD2 RRAGC RRM1 RRM2 RRP12 RSL1D1 RUSC2 RUVBL2 RWDD2A RWDD2B S100A10 S100A16 S100A9 S100PBP SACK1G SACS SAFB SAGE1 SAMD11 SAMD4B SAMD8 SAMHD1 SAP130 SARAF SATB2 SBF1 SBF2 SC5D SCAF11 SCAF8 SCAND1 SCARB1 SCCPDH SCP2 SCRIB SCYL2 SDCBP SDS SEC14L1 SEC16A SEC23IP SEC24A SEC24C SEC24D SEC31A SEH1L SEL1L SEMA3A SERINC2 SERINC3 SERPINE1 SERPINE2 SERPINH1 SESN3 SET SETD2 SF1 SF3A1 SF3A3 SF3B1 SF3B2 SF3B3 SF3B4 SF3B5 SGK1 SH2D3C SH3BGRL3 SH3BP1 SH3BP4 SH3GLB2 SHANK2 SHC1 SHCBP1 SHKBP1 SHLD1 SHMT1 SHOC2 SHQ1 SIAE SIK2 SIN3A SIN3B SIX5 SKA2 SKA3 SKI SKIC2 SKP2 SLC12A2 SLC16A2 SLC1A4 SLC1A5 SLC25A3 SLC25A32 SLC29A1 SLC2A1 SLC2A6 SLC30A6 SLC30A7 SLC35B1 SLC35C1 SLC35E1 SLC39A6 SLC39A9 SLC3A2 SLC41A2 SLC5A3 SLC5A7 SLC67A1 SLC6A6 SLC7A11 SLC7A2 SLF2 SMAD3 SMARCA1 SMARCA4 SMARCA5 SMARCAD1 SMC3 SMC4 SMC5 SMC6 SMCHD1 SMG1 SMIM10 SMPD1 SMPD4 SMU1 SMYD4 SNAPC2 SNAPC4 SND1 SNRNP200 SNRNP25 SNRPA SNRPC SNRPD3 SNW1 SNX14 SNX17 SNX18 SNX21 SNX27 SNX4 SNX6 SNX7 SNX8 SOAT1 SOHLH2 SOS1 SP110 SP140L SP5 SPACA9 SPATA31E1 SPATS2L SPCS2 SPG11 SPRED2 SPRYD3 SPTBN1 SPTLC2 SPZ1 SQSTM1 SRA1 SREBF1 SREBF2 SRP54 SRP68 SRPRA SRRM2 SRSF9 SS18 SSR1 SSR4 SSX2IP ST8SIA4 STAG2 STAM STAMBPL1 STARD7 STARD8 STAT1 STAT2 STAT3 STAT6 STAU1 STEAP3 STIL STK11 STK17A STK17B STK24 STK36 STK40 STOM STRAP STRIP2 STRN STX6 STXBP3 STXBP4 STXBP5 STYXL1 SUGP1 SUGP2 SUGT1 SUPT16H SUPT5H SUPT6H SUPV3L1 SURF4 SUZ12 SYMPK SYNCRIP SYNE2 SYVN1 TAB1 TACC3 TAF1 TAF9 TANGO6 TAP2 TARS1 TATDN1 TBC1D22A TBC1D5 TBC1D9B TBCD TBK1 TBL3 TCAF1 TCERG1 TCF12 TCF4 TCP1 TCTN1 TCTN3 TDG TEAD4 TECR TELO2 TENM1 TENM2 TENM3 TENT2 TENT4A TENT4B TENT5B TENT5C TEP1 TFE3 TFG TFIP11 TFRC TGFB2 TGFBI TGFBR1 TGIF1 TGS1 THAP9 THOC5 THOP1 TICRR TIGD5 TIMM17A TIMM50 TIMMDC1 TIPARP TJAP1 TKFC TKT TLK2 TM9SF3 TMBIM4 TMBIM6 TMED10 TMED4 TMED9 TMEM106A TMEM106C TMEM131 TMEM132B TMEM181 TMEM187 TMEM209 TMEM214 TMEM258 TMEM39A TMF1 TMOD3 TMPPE TMSB4X TNFAIP2 TNFRSF10B TNIP2 TNKS TNKS2 TNPO3 TNRC18 TNS1 TNS2 TNS3 TOM1 TONSL TOP2A TOP2B TOP3B TOP6BL TOPBP1 TOR1AIP1 TOR1AIP2 TOX4 TPGS2 TPI1 TPM4 TPP2 TPR TPRKB TPX2 TRABD TRAF2 TRAK1 TRAM1 TRAPPC1 TRAPPC11 TRIB2 TRIM11 TRIM27 TRIM28 TRIM3 TRIM33 TRIM37 TRIM4 TRIO TRIP10 TRMT11 TRMT2A TRPC4AP TRRAP TSC2 TSTD2 TTC13 TTC17 TTC19 TTC27 TTC33 TTI1 TTI2 TTK TTLL12 TTLL4 TTLL7 TUBB TUBE1 TUBGCP2 TUT4 TUT7 TWF2 TXLNA TXNRD1 TYMP TYMS TYW2 U2SURP UAP1 UBA1 UBA52 UBA6 UBA7 UBAP2L UBASH3B UBE2B UBE2H UBE2Q1 UBE2S UBE2T UBE3A UBE3C UBE3D UBL4A UBLCP1 UBR4 UBR5 UBTF UBXN1 UBXN6 UCK2 UFD1 UFL1 UFSP2 UGGT1 UHRF1 ULK2 ULK4 UNC119B UNC13B UNC45A UNC93B1 UNK UQCRB URB1 URGCP UROD USO1 USP11 USP14 USP19 USP24 USP32 USP38 USP40 USP48 USP5 USP7 USP8 UTP4 UTRN VAC14 VAMP5 VAMP7 VASP VCAM1 VCP VDAC2 VIM VIRMA VMP1 VPS11 VPS13B VPS13D VPS26A VPS33A VPS35 VPS37A VPS37B VPS39 VPS45 VPS4A VPS4B VPS51 VPS53 VPS8 VWA8 WASF2 WASHC3 WASHC4 WBP2 WDR1 WDR11 WDR18 WDR3 WDR35 WDR36 WDR46 WDR48 WDR54 WDR5B WDR6 WDR70 WDR81 WDR82 WNK1 XAB2 XIAP XPO1 XPO5 XPO6 XRN2 XYLT2 YBX1 YJU2 YJU2B YME1L1 YTHDC1 YTHDF2 YWHAE YWHAZ ZBED1 ZBED5 ZC3H12C ZC3H3 ZC3H7A ZFHX4 ZFP36L1 ZFYVE16 ZMAT3 ZMIZ1 ZMIZ2 ZMYM4 ZMYND11 ZNF106 ZNF184 ZNF195 ZNF207 ZNF226 ZNF275 ZNF3 ZNF346 ZNF394 ZNF396 ZNF486 ZNF506 ZNF511 ZNF530 ZNF573 ZNF580 ZNF593 ZNF598 ZNF607 ZNF675 ZNF697 ZNF71 ZNF724 ZNF746 ZNFX1 ZPR1 ZRANB1 ZSWIM9 ZWILCH ZWINT
Column: mmc7.xlsx-HLA-I_RA_CIITA-Gene_names
Caption: Supplementary Table 7

Genes (1783): AAAS AAK1 AARS1 AASS ABCA2 ABCB1 ABCB10 ABCB7 ABCC3 ABCC4 ABCD3 ABCE1 ABCF1 ABCF2 ABCF3 ABHD17B ABHD17C ABI1 ABI2 ACACA ACAD10 ACLY ACO1 ACOX3 ACP5 ACSL4 ACTN4 ACTR1A ADAM10 ADAM17 ADAR ADAT1 ADCK1 ADD1 ADD3 ADGRG4 ADNP ADNP2 AFAP1 AFF4 AFG2B AGGF1 AGL AGTPBP1 AHCTF1 AHCYL1 AHNAK AHR AHSA1 AIFM2 AKAP1 AKAP11 AKAP9 AKIRIN1 AKR1A1 AKR1B1 AKTIP ALDOA ALG12 ALG8 ALG9 ALKBH6 ALPK2 AMOTL1 AMOTL2 AMPD2 AMZ2 ANAPC2 ANAPC7 ANK3 ANKH ANKLE2 ANKRD52 ANKZF1 ANLN ANO6 ANPEP ANTXR1 ANXA1 AP2S1 AP3D1 AP3M1 AP4E1 AP5Z1 APAF1 APEX2 APOBEC3B APOL1 APP APPL1 AQR AR ARAF ARCN1 ARFGAP3 ARFIP2 ARHGAP1 ARHGAP10 ARHGAP17 ARHGAP24 ARHGAP29 ARHGAP32 ARHGAP45 ARHGAP5 ARHGEF10 ARHGEF18 ARHGEF2 ARID1B ARID2 ARID5B ARIH1 ARL14EP ARL2 ARMC9 ARMCX3 ARMH3 ARPC1A ARPC3 ARRDC3 ARSA ASAP1 ASAP2 ASB3 ASB6 ASCC3 ASH2L ASL ASNS ASPM ASPSCR1 ATAD2 ATF4 ATF7IP ATG101 ATG2A ATG4A ATL2 ATL3 ATM ATN1 ATP13A1 ATP1B3 ATP2A2 ATP2B1 ATP6AP1 ATP6V0A1 ATP6V0D1 ATP6V1A ATP6V1C1 ATPAF1 ATR ATRIP ATXN10 ATXN2L AUP1 AURKB AVL9 AXIN1 AXL AZIN1 B2M BAG6 BAIAP2 BAZ1A BAZ1B BAZ2A BBS2 BBS4 BCAP31 BCAR3 BCAS2 BCCIP BCLAF1 BHLHE40 BICC1 BICD2 BIRC6 BLOC1S4 BLTP1 BLTP3B BLZF1 BMP7 BMPR2 BMS1 BNIP3 BOD1L1 BPTF BRAP BRCA1 BRD7 BRF1 BRIX1 BROX BRWD1 BSCL2 BSDC1 BTBD10 BTF3 BUB1 BUB1B BUB3 BZW1 BZW2 C10orf88 C17orf75 C1D C5 C5orf22 CAB39 CACYBP CAD CADPS2 CAMK2N1 CAND1 CANX CAPN5 CAPN7 CAPRIN1 CAPZA1 CARS1 CASP4 CAV1 CAV3 CAVIN1 CBL CBLL1 CBX6 CC2D2A CCAR1 CCAR2 CCDC14 CCDC50 CCDC59 CCDC66 CCDC88A CCDC88C CCDC93 CCNB1 CCNDBP1 CCNE1 CCNE2 CCNI CCNL2 CCS CCSER2 CCT2 CCT4 CCT5 CCT7 CD44 CD46 CD59 CD81 CD99 CDAN1 CDC16 CDC25B CDC27 CDC37 CDC40 CDC6 CDCA8 CDK1 CDK5RAP1 CDK5RAP2 CDKN1C CDON CDSN CEBPG CEBPZ CELF1 CENPF CENPI CEP192 CEP20 CEP250 CEP57 CEP57L1 CEP76 CEP85 CEP89 CETN3 CFL1 CFTR CHCHD6 CHCHD7 CHD1L CHD3 CHD7 CHD9 CHID1 CHST14 CHTF8 CIART CIB1 CIRSR CIT CITED2 CIZ1 CKAP4 CKAP5 CLASP1 CLEC6A CLIC1 CLIC4 CLNS1A CLP1 CLPTM1 CLPTM1L CLSPN CLSTN1 CLTC CLU CLUH CMIP CMTR1 CNOT1 CNOT2 CNOT4 CNOT9 COA3 COG4 COG5 COG8 COL12A1 COL6A3 COMMD3 COPA COPB1 COPB2 COPE COPG1 COPS3 COPS4 COPS5 COPS7A COQ5 CORO1B COX4I1 COX6B1 COX7C CPNE1 CPOX CPSF1 CPSF3 CPSF6 CRAMP1 CREB3 CREB3L2 CREBBP CRKL CRNKL1 CROT CRY2 CRYZ CRYZL1 CS CSNK1D CSNK2B CSTF1 CSTF3 CTBP2 CTDP1 CTDSPL2 CTNNA1 CTR9 CUL1 CUL2 CUL4B CUL5 CUL7 CYP1A1 CYP1B1 DAB2 DAPK3 DBF4 DBN1 DCAF1 DCAF13 DCAF16 DCAF5 DCAF8 DCBLD2 DCD DCTN1 DDB1 DDIAS DDIT4 DDOST DDX1 DDX21 DDX24 DDX27 DDX31 DDX41 DDX50 DDX51 DDX60 DDX60L DEDD DEGS1 DENND6A DEPDC1 DFFA DHRS1 DHX29 DHX32 DHX36 DHX40 DHX8 DHX9 DIAPH3 DICER1 DIO2 DIP2B DIS3 DKC1 DKK3 DLC1 DLG1 DLG5 DLGAP5 DMXL1 DNAAF5 DNAJB6 DNAJC11 DNAJC7 DNM2 DNMT1 DNPH1 DNTTIP1 DOCK1 DOK7 DONSON DPH1 DPY19L3 DPYD DPYSL2 DPYSL3 DRAP1 DRC4 DRG1 DROSHA DSN1 DST DUSP14 DUSP5 DUSP7 DYNC1H1 DYNC1I2 DYNC1LI2 DYNC2H1 DYRK2 DYRK3 EBPL ECD ECE1 ECHDC1 ECI2 ECPAS ECT2 EDC3 EEA1 EEF1AKMT2 EEF1E1 EEF1G EEF2 EGR1 EHBP1 EHD1 EHD2 EHMT2 EIF2A EIF2AK1 EIF2AK2 EIF2B4 EIF3F EIF3H EIF3I EIF3L EIF4A1 EIF4A3 EIF4G1 EIF4G2 EIF4G3 ELAC2 ELF2 ELL2 ELOVL5 ELOVL6 ELP1 ELP4 EMC1 EMC8 ENAH ENC1 ENO1 ENTPD4 EP300 EP400 EPC1 EPHX1 ERAP2 ERBIN ERC1 ERCC3 ERCC5 ERLIN1 ERLIN2 ERMP1 ERP44 ESF1 ESYT2 ETF1 ETFA ETNK1 ETS1 EXOC1 EXOC2 EXOC3 EXOC4 EXOC6B EXOC7 EXOSC6 EXPH5 EXT2 EYA4 FADS3 FAM114A1 FAM120C FAM135A FAM171B FAM234B FAM50A FAM53C FANCD2 FANCE FANCI FAR1 FASN FASTKD2 FAT1 FAT4 FAU FBL FBXL5 FBXL6 FBXO17 FBXO21 FBXO22 FBXO25 FBXO28 FBXO31 FCSK FDFT1 FEM1A FHL2 FKBP10 FKBP3 FKBP4 FLII FLNA FLNB FLOT1 FLOT2 FMNL3 FN1 FN3KRP FNBP1 FNBP1L FOXF1 FOXJ3 FRG1 FRMD6 FRMD8 FRYL FSTL5 FTSJ1 FUCA2 FUT8 FXR1 FXR2 FXYD5 FYN G0S2 G3BP1 GAK GALK2 GALNT2 GALNT7 GANAB GAPDH GAS6 GAS7 GATA3 GBP1 GBP6 GCC2 GCN1 GDAP2 GEMIN4 GEMIN5 GGN GGT7 GM2A GMEB1 GMPR2 GNA11 GNAI2 GNAI3 GNB2 GNB5 GNL2 GNL3 GNL3L GOLGA4 GOLGA5 GON4L GPAM GPATCH11 GPI GPN1 GPRC5A GPS1 GPS2 GPX1 GRIK2 GSDME GSPT1 GTF2B GTF2F1 GTF3C1 GUCY1B1 GYG2 H1-10 H1-3 H4C1 HACD3 HACE1 HAT1 HAUS7 HBA1 HCFC1 HCFC1R1 HDAC1 HDAC2 HDAC3 HDLBP HEATR3 HECA HELLS HELZ HERC2 HERC3 HERPUD1 HEXB HIF1A HIF1AN HIP1 HIPK2 HIVEP1 HK1 HK2 HLA-A HLA-C HLTF HMCES HMG20A HMGN2 HMGXB4 HNF4G HNRNPA2B1 HNRNPH1 HNRNPK HNRNPLL HNRNPM HNRNPU HNRNPUL1 HNRNPUL2 HPRT1 HPS3 HSD17B10 HSF4 HSP90AA1 HSP90AB1 HSP90B1 HSPA4 HSPA8 HSPB1 HSPBP1 HSPE1 HSPH1 HTATSF1 HUWE1 HYCC1 HYCC2 IARS2 ICE1 ID2 IDE IDI1 IDS IFI35 IFI44 IFIT1 IFIT3 IFRD1 IFT38 IGBP1 IGF2BP3 IKBKE IKBKG IKZF5 IL32 ILK IMMT IMP3 IMPACT INF2 ING3 ING4 INTS11 INTS13 INTS4 INTS7 INTS9 INVS IPO7 IQCH IQGAP1 IQGAP3 IRAK1 IREB2 IRF3 IRF9 ITFG1 ITGA2 ITGA3 ITGA4 ITGAV ITGB1 ITGB4 ITPR3 ITSN2 IVD JAK1 JMJD1C JUN JUNB JUP KANK2 KANSL3 KARS1 KAT7 KCNG1 KCTD20 KCTD3 KCTD5 KDM1A KDM2A KDM5A KDM5B KDSR KEAP1 KHDC4 KIF13A KIF14 KIF18A KIF1B KIF20A KIF20B KIF22 KIF2C KIF7 KIFC1 KLF10 KLHL11 KLHL15 KLHL21 KLHL27 KLHL4 KMT2B KMT2C KMT2D KMT2E KNL1 KPNA1 KPNA4 KTN1 KYNU LAMB1 LAMB3 LAP3 LARP4 LARS1 LBR LDHA LDHB LDOC1 LETM1 LGALS1 LGALS3 LGALS7 LIG1 LIG3 LIN37 LITAF LLGL1 LLGL2 LLPH LMAN1 LMF2 LMLN LMNA LMNB1 LMNB2 LONP2 LOXL2 LPCAT3 LRCH3 LRCH4 LRP1 LRPPRC LRR1 LRRC1 LRRC41 LRRC42 LRRC7 LRRC8C LRRC8E LSM10 LSM7 LSM8 LTV1 LYPLA2 LZTR1 MACF1 MAD2L1 MAD2L2 MADD MAGEA1 MAGEA11 MAGEA12 MAGEB2 MAGED2 MAGEF1 MAGT1 MAP1B MAP2K7 MAP3K14 MAP3K6 MAP4 MAP7D3 MAPK6 MAPRE1 MARK2 MAT2A MATN3 MATR3 MAVS MAZ MCM3 MCM3AP MCM4 MCM6 MCM7 MCMBP MCRS1 MCTP2 MDC1 MDH2 MDN1 MED1 MED12 MED16 MED18 MED20 METAP1 METTL26 MFAP1 MFN1 MFN2 MFSD8 MGA MGRN1 MGST1 MIA3 MIB1 MICAL2 MID1IP1 MIEN1 MIER2 MKI67 MKLN1 MLH1 MLLT1 MMP2 MMP3 MMS19 MOAP1 MOB1A MOCOS MORF4L1 MORN1 MOV10 MPHOSPH8 MPP7 MROH1 MRPL37 MRPL43 MRPL47 MRPL48 MSH3 MT-ND2 MTA2 MTCH1 MTCH2 MTHFD2 MTIF2 MTM1 MTMR12 MTMR14 MTMR3 MTMR4 MTMR6 MTNAP1 MTREX MTX1 MYCBP MYG1 MYH15 MYH9 MYL6 MYLIP MYLK MYO10 MYO15A MYO1C NAA15 NAA25 NAA35 NAA40 NACAD NACC1 NAP1L1 NASP NAV2 NBAS NBEAL2 NCAPD2 NCAPD3 NCAPG NCAPG2 NCAPH2 NCBP2 NCDN NCOA7 NCOR2 NDC80 NDRG1 NDUFA11 NDUFA12 NDUFA3 NDUFC2 NDUFS5 NDUFS8 NEDD1 NELFA NELFCD NEMF NENF NFAT5 NFATC2IP NFE2L1 NFE2L2 NFIL3 NFIX NFRKB NFYC NGLY1 NIBAN1 NIPBL NKIRAS1 NLN NMI NNMT NOC3L NOC4L NONO NOP10 NOP16 NOP56 NOP58 NPHP4 NPRL2 NPRL3 NR1D2 NR2C2AP NR2F6 NRBP1 NRF1 NRK NSD1 NSUN7 NUCLEOLIN NUDT12 NUMB NUMBL NUP107 NUP155 NUP205 NUP210 NUP85 NUP88 NUP93 NUP98 OAS3 OAZ1 ODC1 OGA OGFR OGT OLR1 OPA1 OPHN1 ORC1 ORC2 ORMDL2 ORMDL3 OSBPL2 OSBPL8 OSGEP OSGIN2 OTOG OTUD7B PA2G4 PABPC1 PACS1 PACS2 PACSIN2 PAIP1 PAK1IP1 PALLD PAPSS2 PARP1 PARP14 PARP4 PASD1 PATJ PATL1 PAWR PBK PBRM1 PCBD1 PCBP2 PCCB PCDH15 PCDHGC5 PCGF1 PCID2 PCM1 PCMT1 PCNA PCNT PCYOX1 PCYOX1L PDAP1 PDCD11 PDCD4 PDCD5 PDE4B PDE5A PDGFD PDIA3 PDIA6 PDK2 PELP1 PES1 PEX3 PEX5 PFAS PFKFB3 PFKFB4 PGK1 PGM3 PGP PHACTR4 PHB1 PHF3 PHKA1 PHKB PHLDB1 PI4KA PIAS1 PIAS3 PIEZO1 PIH1D1 PIK3R4 PITHD1 PJA2 PKD1 PKM PKMYT1 PKN1 PLAA PLCG1 PLEC PLEKHA1 PLEKHA4 PLEKHB2 PLEKHJ1 PLEKHM1 PLK2 PLK4 PLK5 PLRG1 PLS3 PLXNA1 PLXNB2 PMPCA PNISR PNN PNP PNPLA2 POGLUT2 POGZ POLA1 POLD1 POLD2 POLE POLN POLR1B POLR1C POLR2A POLR2B POLR2C POLR2D POLR2G POMT1 PPAN PPFIA1 PPFIBP1 PPIH PPM1E PPM1G PPM1K PPP1R12A PPP1R13L PPP1R21 PPP2R2A PPP2R2D PPP2R5C PPP2R5D PPP4C PPP4R1 PPTC7 PRC1 PRDM4 PRDX1 PRDX4 PRDX6 PRG2 PRKAA1 PRKAG2 PRKDC PRKRA PRMT1 PRMT2IP PRMT5 PRMT7 PROS1 PROSER1 PRPF3 PRPF8 PRRC2A PRRC2B PRRC2C PSD3 PSMA3 PSMA4 PSMA5 PSMA7 PSMB10 PSMB2 PSMB3 PSMB4 PSMB6 PSMB7 PSMB8 PSMC1 PSMC3 PSMC4 PSMC5 PSMD1 PSMD13 PSMD14 PSMD3 PSMD6 PSMD7 PSMD8 PSME2 PSME3 PSME4 PTBP1 PTBP2 PTBP3 PTGR1 PTK2 PTK7 PTOV1 PTPA PTPMT1 PTPN14 PTPN23 PTPRF PTRH2 PUS7L PXN PYGB PYGL PYGM QKI QRICH1 QSOX1 R3HCC1L R3HDM1 RAB3B RAB3GAP1 RAB5C RACK1 RAD18 RAD21 RAD50 RADX RALGAPB RALY RAN RANBP2 RANBP9 RANGAP1 RAP1B RAPGEF2 RAPH1 RARS1 RASA1 RASL11A RASSF1 RASSF8 RBBP7 RBL1 RBL2 RBM20 RBM25 RBM3 RBM34 RBM4 RBM42 RBM5 RBPJ RCN1 RCOR3 RDH11 RECQL RECQL5 RELCH RFC3 RFC4 RFC5 RFWD3 RHBDD2 RHOBTB1 RHOBTB3 RHOT2 RHOU RIC8A RICTOR RIDA RIF1 RINT1 RIOK1 RIT1 RLIM RMC1 RNASEH2C RNF103 RNF111 RNF114 RNF145 RNF213 RNF216 RNF25 RNF26 RNPS1 ROCK1 ROCK2 ROS1 RPA1 RPF2 RPL10A RPL11 RPL13 RPL17 RPL19 RPL21 RPL23A RPL3 RPL5 RPL6 RPL7A RPL9 RPLP1 RPN2 RPP30 RPS10 RPS13 RPS14 RPS17 RPS19 RPS2 RPS25 RPS29 RPS3A RPS4X RPS6KA1 RPS8 RPSA RRAGC RRM1 RRM2 RRP12 RRP7A RSL1D1 RTL9 RUSC2 RUVBL2 RWDD3 S100A16 S100PBP SACK1G SAE1 SAFB SAGE1 SAMD1 SAMD11 SAMD4B SAMD8 SAMHD1 SAP130 SAP30L SARAF SART1 SATB2 SAV1 SBF1 SBSN SCAF8 SCAND1 SCP2 SCRIB SCYL1 SDCBP SEC14L1 SEC16A SEC23IP SEC24A SEC24D SEC61A1 SEL1L SERPINB2 SERPINE2 SERPINH1 SERTAD1 SET SETBP1 SF3A1 SF3B3 SF3B4 SF3B5 SF3B6 SGCB SGK1 SH2D3C SH3BP4 SH3GLB2 SHC1 SHCBP1 SHKBP1 SHLD1 SHMT1 SHMT2 SHOC2 SHPRH SHQ1 SIAH1 SIAH2 SIK2 SIL1 SIN3A SKA3 SKIC2 SKP2 SLC12A2 SLC1A4 SLC1A5 SLC25A3 SLC25A32 SLC2A6 SLC30A7 SLC35B1 SLC35B2 SLC35C1 SLC35E1 SLC35H1 SLC39A6 SLC5A6 SLC67A1 SLC7A2 SLF2 SMAD1 SMAD2 SMARCA1 SMARCA5 SMARCAD1 SMC3 SMC4 SMG1 SMIM10 SMN1 SNAPC4 SND1 SNIP1 SNRNP200 SNRNP40 SNRPC SNRPD3 SNW1 SNX14 SNX18 SNX25 SNX4 SNX6 SNX7 SNX8 SOAT1 SOHLH2 SON SOS1 SP140L SP5 SPAG9 SPATC1L SPCS2 SPG11 SPOP SPRED2 SPTAN1 SPTBN1 SPTBN2 SPTLC2 SPTY2D1 SPZ1 SQSTM1 SRA1 SREBF1 SREBF2 SRP54 SRP72 SRPRA SRRM2 SRXN1 SS18 SSR1 SSR4 SSX2IP ST8SIA4 STAG2 STAMBPL1 STARD7 STARD8 STAT1 STAT3 STAT6 STAU1 STIL STK11IP STK17B STOM STON1 STRAP STT3A STXBP3 STXBP4 STYXL1 SUDS3 SUGP2 SUGT1 SUN2 SUPT16H SUPT5H SUPT6H SURF4 SYNE2 SYNPO SYVN1 TAB1 TAF1 TAF9 TAP2 TAPBP TARS1 TASOR TATDN1 TBC1D22A TBCCD1 TBK1 TBL1XR1 TBL3 TCAF1 TCF12 TCF20 TCF3 TCF4 TCP1 TCTN1 TCTN3 TDG TECR TENT2 TENT4A TENT4B TENT5B TENT5C TEP1 TFE3 TFIP11 TFPI TGFB2 TGFBI TGS1 THADA THAP2 THAP9 THBS1 THOC5 THOP1 TIMELESS TIMM10 TIMM17A TIMM50 TJP1 TJP2 TKT TLK2 TLN1 TLR3 TMBIM6 TMED10 TMED4 TMED9 TMEM106A TMEM181 TMEM187 TMEM209 TMEM258 TMEM63B TMPPE TNIK TNIP2 TNKS2 TNPO3 TNS2 TNS3 TOM1 TOMM22 TONSL TOP1 TOP2A TOP2B TOP3B TOP6BL TOPBP1 TOR1AIP1 TOR1AIP2 TOX4 TP53 TPI1 TPP1 TPP2 TPR TPRKB TPX2 TRABD TRAK1 TRAM1 TRAPPC1 TRAPPC11 TRIM11 TRIM13 TRIM26 TRIM27 TRIM33 TRIM37 TRIM4 TRIM5 TRIO TRIP10 TRIP12 TRNAU1AP TRPC4AP TRRAP TSC2 TSG101 TSLIG1 TSN TTC17 TTC27 TTI1 TTI2 TTL TTLL12 TTLL3 TTLL4 TUBB TUBE1 TUBGCP2 TUBGCP4 TUT4 TUT7 TXLNA TXNIP TYK2 TYMS U2SURP UACA UAP1 UBA1 UBA52 UBA6 UBA7 UBAP2L UBE2B UBE2C UBE2Q1 UBE2S UBE2T UBE3A UBE3D UBL4A UBP1 UBR4 UBR5 UBTF UBXN1 UCK2 UFD1 UFSP2 UNC119B UNC50 UNC93B1 UNK UQCRB URB1 URGCP USP11 USP14 USP19 USP22 USP24 USP32 USP34 USP46 USP48 USP5 USP7 UTP20 UTRN VAMP7 VAPA VARS1 VASP VCAN VCL VCP VCPIP1 VIM VIRMA VMP1 VPS11 VPS13A VPS13B VPS13C VPS26A VPS33A VPS35 VPS41 VPS4A VPS4B VPS51 VPS53 VPS8 VRK1 VRK3 VWA8 WASF2 WASHC4 WDFY3 WDR1 WDR11 WDR18 WDR19 WDR27 WDR3 WDR35 WDR36 WDR43 WDR46 WDR48 WDR5B WDR6 WDR70 WIPF2 WWP2 XAB2 XDH XIAP XPO1 XPO5 XRCC6 XRN1 XYLT2 YARS1 YBX1 YEATS4 YIF1B YIPF3 YJU2B YLPM1 YTHDF2 YWHAE ZBED1 ZBED4 ZBED6 ZC3H7A ZFAT ZFHX4 ZFP36L1 ZFR ZFYVE16 ZMAT3 ZMIZ1 ZMYM4 ZMYND11 ZNF106 ZNF143 ZNF146 ZNF195 ZNF207 ZNF226 ZNF268 ZNF274 ZNF280C ZNF281 ZNF287 ZNF346 ZNF486 ZNF506 ZNF511 ZNF530 ZNF532 ZNF573 ZNF580 ZNF593 ZNF598 ZNF607 ZNF675 ZNF697 ZNF71 ZNHIT6 ZSWIM9 ZW10 ZWILCH ZWINT ZYG11B
Column: mmc7.xlsx-HLA-I_RA-Gene_names
Caption: Supplementary Table 7

Genes (27): CHI3L1 CLU CSPG4 DCT DOCK7 EIF4E EPHA2 ERBB2 FADS2 GRIK3 HEATR1 HS2ST1 IGF2BP3 IL13RA1 ITGA7 LZTS1 MAGI2 MET NRCAM PCDHGC5 PJA2 RPL7A SMC4 TMEM231 TNC USP11 VPS13B
Column: mmc11.xlsx-Sheet1-Unnamed_12
Caption: Supplementary Table 11

Paper: PMC8724627 (part 4 of 5)
